Paper: PMC9886283 (part 181 of 238)
Gene lists read by software from the paper's tables and supplementary files (Rummagene). Names were converted to human gene symbols, whatever the organism studied; row order is not kept.

Column: Table1.XLSX-target_module_dn_symbol-Unnamed_138
Caption: Click here for additional data file
Genes (2482): A2M A4GALT AAK1 AARS1 ABCA7 ABCB1 ABCD1 ABCD2 ABCF3 ABCG4 ABHD18 ABHD4 ABI1 ABR ACAA2 ACAN ACBD4 ACD ACKR1 ACOT11 ACOT9 ACSF2 ACSS3 ACTB ACTN1 ACTR1A ACTR2 ACVR2A ACVRL1 ADAM30 ADAMTSL2 ADGRL1 ADH1A ADH1B ADH5 ADISSP ADK ADM ADNP ADPGK ADPRH ADRB2 ADSL ADTRP AFF1 AFG3L2 AFTPH AGAP2 AGER AIDA AIFM1 AIM2 AK2 AKAP10 AKAP12 AKAP6 AKAP7 AKIRIN1 AKR1B1 AKR1B10 AKR7A2 ALCAM ALDH1A1 ALDH9A1 ALDOA ALG5 ALG6 ALOX12 ALOXE3 AMD1 AMOT AMOTL2 ANAPC13 ANGPTL2 ANKEF1 ANKMY1 ANKRD49 ANO2 ANP32B ANP32E ANPEP ANXA1 ANXA4 ANXA5 ANXA6 ANXA7 AP1G2 AP2M1 AP4E1 AP4S1 AP5Z1 APAF1 APBA3 APC APEH API5 APOO APPL1 APPL2 AQP1 AREL1 ARF1 ARHGAP1 ARHGAP10 ARHGAP15 ARHGAP35 ARHGAP4 ARHGEF10 ARHGEF11 ARHGEF15 ARHGEF28 ARHGEF4 ARHGEF5 ARID4B ARL14 ARL15 ARL2 ARL2BP ARL4A ARL6IP4 ARL6IP5 ARMCX1 ARMCX4 ARNT2 ARPC1A ARPC1B ARPC2 ARPC3 ARPC5L ARSF ARSJ ARVCF ASB9 ASCC2 ASCC3 ASF1B ASH2L ASIC2 ASIC3 ASPSCR1 ASRGL1 ASTE1 ASXL1 ATF3 ATF4 ATF6 ATG12 ATG7 ATMIN ATOSB ATOX1 ATP10A ATP13A1 ATP13A2 ATP1A3 ATP1B1 ATP1B2 ATP1B3 ATP2A2 ATP2B2 ATP5F1D ATP5F1E ATP5IF1 ATP5MC1 ATP5MG ATP5PD ATP5PF ATP6AP1 ATP6AP2 ATP6V0B ATP6V0E1 ATP6V0E2 ATP6V1D ATP6V1G1 ATP8B4 ATRN ATRNL1 ATXN7 AURKA AURKAIP1 AURKB AVEN AVPI1 AVPR1A AZIN1 B3GNT3 B4GALT5 BABAM2 BACE2 BAD BAIAP3 BANP BASP1 BBOF1 BCL2L10 BCL3 BCL7A BCL7B BCL7C BDH1 BFAR BIN1 BIRC5 BLM BLMH BLTP2 BLVRB BMAL2 BMERB1 BMS1 BNIP3 BOLA1 BOP1 BORCS6 BRAF BRCA1 BRD3 BRD7 BRF1 BRINP1 BRMS1 BRPF1 BSPRY BST2 BTG3 BTN3A1 BUB1 BUD23 BUD31 BYSL C11orf24 C14orf93 C19orf53 C1GALT1C1 C1QA C1S C1orf54 C2CD5 C4BPB C5orf15 C8orf33 CA6 CABYR CACFD1 CACNA1A CACNA1C CACNA1H CACNA1I CACNG3 CALCOCO1 CALU CAMK1D CAMK2N1 CAMKK2 CAMKMT CAPN11 CAPN15 CAPRIN2 CAPZA1 CAPZA2 CARF CASS4 CAT CAV2 CAVIN3 CBFA2T2 CBFB CBLL1 CBY1 CCDC121 CCDC134 CCDC186 CCDC28A CCDC59 CCDC86 CCDC88A CCDC92 CCHCR1 CCL4 CCN1 CCNA2 CCNB1 CCNB2 CCNC CCND3 CCNT1 CCP110 CCR4 CCRL2 CCS CCT3 CCT4 CCT5 CCT7 CD163 CD164 CD248 CD2BP2 CD320 CD36 CD3D CD40 CD47 CD6 CD72 CD81 CD86 CD9 CDC14A CDC20 CDC23 CDC25A CDC25C CDC34 CDC40 CDC42 CDC42BPA CDC45 CDC6 CDH2 CDH9 CDK1 CDK12 CDK19 CDK2 CDK4 CDK5R2 CDK7 CDKN2C CDO1 CDON CDT1 CDV3 CEBPB CEBPD CEBPZ CENPC CENPN CENPU CEP295 CEP55 CEP57 CEP68 CFAP44 CFDP1 CHCHD2 CHD1 CHD5 CHKA CHKB CHM CHMP2A CHMP4A CHMP5 CHMP6 CHORDC1 CHPF CHPT1 CHST10 CHSY1 CIB1 CIDEA CIRBP CIT CITED2 CKAP2 CKAP4 CKAP5 CKB CLASP1 CLCA4 CLCN6 CLCN7 CLDN11 CLDN5 CLDND1 CLEC2B CLEC2D CLIC4 CLPB CLSTN1 CLUH CMKLR1 CMTM6 CNIH1 CNIH3 CNKSR2 CNNM1 CNOT7 CNP CNR2 COA1 COA3 COA4 COASY COCH COG2 COIL COL14A1 COL18A1 COL3A1 COL4A3 COL8A2 COLEC12 COLGALT1 COLQ COMMD10 COMMD9 COPB2 COPE COPS2 COPS3 COPS6 COPZ1 COQ10B CORO1B COTL1 COX5B COX6A1 COX6B1 COX7A2 CPE CPEB3 CPLANE1 CPLX2 CPNE3 CPSF1 CPSF6 CPT2 CPTP CRABP2 CRB1 CREB5 CREBL2 CREBZF CREG1 CREM CRHR1 CRIPT CRISP3 CRK CRKL CRLF3 CRTAP CRY2 CRYL1 CRYZ CSE1L CSF2 CSK CSNK2A2 CSRNP3 CSRP1 CSTF2 CTCF CTNNBIP1 CTNND1 CTNS CTPS1 CTSB CTSH CTSL CTSV CTSZ CUEDC2 CUTC CWH43 CYBA CYCS CYFIP1 CYLD CYP19A1 CYP27A1 CYP2D6 CYP3A4 CYP7B1 CYTIP DAPK2 DARS1 DBF4 DBF4B DBI DBP DBR1 DBT DCAF1 DCAF16 DCLRE1A DCPS DCTD DCTN6 DCUN1D1 DDB2 DDIT3 DDIT4 DDT DDX1 DDX10 DDX18 DDX24 DDX27 DDX31 DDX41 DDX42 DDX43 DDX47 DDX50 DDX54 DDX60 DECR1 DEK DENND1B DENND5A DENND6B DERA DGCR8 DHFR DHODH DHRS1 DHRS12 DHX15 DHX34 DHX58 DKC1 DKK1 DLD DLG5 DLGAP5 DLK2 DMPK DNA2 DNAAF11 DNAAF2 DNAI4 DNAJA1 DNAJB1 DNAJB12 DNAJC17 DNAJC3 DNAJC9 DNM1 DNM1L DNTTIP2 DOCK1 DOK3 DOK4 DOLK DONSON DPAGT1 DPH2 DPM2 DPP6 DPYSL2 DRAP1 DRC4 DRC9 DSCC1 DTWD1 DUSP11 DUSP7 DVL3 DYM DYNC1LI2 DYNC2H1 DYNLRB1 E2F1 E2F4 EBP ECH1 ECHDC1 ECHS1 ECM2 ECSIT EDC3 EDEM1 EDEM2 EEA1 EEF1A1 EEF1A2 EEF1D EFCAB11 EFCC1 EFHD2 EFNA4 EFS EGFL7 EGLN1 EGLN3 EHMT1 EIF2AK2 EIF2B1 EIF2B3 EIF2B5 EIF2S2 EIF2S3 EIF3D EIF3F EIF3I EIF4A1 EIF4B EIF4EBP1 EIF4H EIF5 EIF5A EIF6 ELAC2 ELF1 ELF2 ELK1 ELK4 ELOVL1 ELOVL2 ELP1 ELP4 ELSPBP1 EMC1 EMC6 EMCN EML1 EML2 EML3 EMP2 EMP3 EMSY ENDOG ENDOU ENGASE ENOPH1 ENOSF1 ENTPD1 ENTREP2 ENTREP3 EPB41L5 EPCAM EPHA5 EPHB1 EPRS1 EPS15 EPS8L1 ERBB2 ERBB3 ERBB4 ERCC5 ERG28 ERGIC3 ERH ERMP1 ERO1B ERP29 ESRP1 ESYT1 ETV3 EVA1B EVI2A EXO1 EXOC7 EXOSC4 EXOSC8 EXOSC9 EXT1 EXTL2 EZH2 F10 F2R F2RL1 FABP6 FADD FAM110B FAM110D FAM114A1 FAM117A FAM131A FAM171A1 FAM222B FAM53C FANCC FANCG FANCI FARP1 FARS2 FASN FBL FBLN2 FBXL14 FBXO28 FBXO41 FBXO42 FCGR2B FCGR2C FCGRT FCN1 FCRL2 FDX1 FERRY3 FEZ1 FFAR3 FGD1 FGD2 FGF7 FGFBP1 FHL1 FIBP FICD FIRRM FIS1 FJX1 FKBP11 FKBP14 FKBP1A FKBP3 FKBP4 FKBPL FKRP FKTN FLNA FLT4 FMNL1 FMO4 FMOD FMR1 FNBP1 FNBP1L FNDC3A FOSL1 FOXJ1 FOXJ2 FOXM1 FOXRED2 FPGS FPR3 FRAT2 FRG1 FRMPD4 FRS3 FUCA1 FUS FUT1 FUT3 FUT8 FXR1 FXR2 FXYD3 FYCO1 FZD10 FZD5 G6PC3 G6PD GAA GAB1 GABARAPL1 GABPB1 GABRA4 GABRB1 GABRG3 GAD1 GAGE1 GALE GALK2 GALNT11 GALNT14 GALNT6 GAS6 GATAD1 GBX2 GCC1 GCH1 GCHFR GCLM GCN1 GDF15 GDI2 GDPD3 GEMIN2 GEMIN4 GET1 GFAP GFPT1 GFUS GGT5 GIMAP4 GIMAP5 GIPC1 GJA5 GJC2 GLB1 GLI1 GLO1 GLOD4 GLRX3 GLS GLS2 GLT8D1 GLYAT GMFB GMFG GMIP GMNN GMPPA GMPR GNA15 GNAI2 GNAI3 GNAL GNAS GNB2 GNE GNG3 GNPDA1 GON4L GPALPP1 GPATCH2L GPD1 GPD1L GPI GPLD1 GPN2 GPR135 GPR153 GPR157 GPR183 GPR22 GPR3 GPR37L1 GPR65 GPRASP1 GPRC5A GPRIN2 GPSM3 GRAP GRB14 GRIN1 GRK4 GRN GRPEL1 GRSF1 GRWD1 GSK3A GSN GSTA3 GSTK1 GTF2E2 GTF2F1 GTF2H1 GTF2H5 GTF3A GTF3C1 GTPBP1 GTPBP4 GTSE1 H1-0 H1-3 H2AZ1 H2BC12 H2BC21 H2BC9 HAAO HACL2 HAGH HAS1 HAT1 HAUS3 HAUS4 HAX1 HBP1 HBQ1 HCK HCN2 HDAC1 HDDC2 HDGF HDHD3 HDHD5 HELLS HELZ HERC2 HERC4 HEXB HGH1 HHEX HIC1 HIF1A HIF3A HIGD1B HIGD2A HINFP HIRIP3 HIVEP1 HJURP HK2 HLTF HMG20B HMGB1 HMGB2 HMGCR HMGCS1 HMGXB3 HMGXB4 HNRNPA0 HNRNPA1 HNRNPA2B1 HNRNPA3 HNRNPAB HNRNPDL HNRNPF HNRNPM HOMER2 HOXA6 HOXC5 HOXC6 HOXD3 HOXD9 HPCAL4 HPF1 HPGD HPR HPRT1 HPS1 HPS4 HPSE2 HRAS HRH3 HSD11B2 HSD17B10 HSD17B11 HSD17B7 HSP90AA1 HSPA14 HSPA1A HSPA5 HSPA8 HSPB1 HSPB3 HSPBAP1 HSPD1 HSPE1 HTATSF1 HTT HYAL3 IARS1 IBTK ICAM3 ICAM5 IDH1 IDH3A IDH3B IDO1 IDUA IER2 IFITM2 IFNAR1 IFRD2 IFT38 IFT56 IGBP1 IGF1R IKZF5 IL10 IL10RA IL11 IL11RA IL13RA1 IL21R IL33R IL36R IL6ST IL7R ILK IMPA2 IMPDH2 INA INF2 INPP1 INPP5B INPP5K INSIG1 INTS14 INTS3 IPO5 IPO7 IQCE IQSEC2 IRAK4 IRF6 IST1 ITFG1 ITGA3 ITGA8 ITGA9 ITGB1 ITGB1BP1 ITGB5 ITPK1 ITPKA ITPR3 ITSN2 IVL IZUMO4 JADE1 JADE2 JADE3 JAG2 JAK2 JAK3 JARID2 JHY JPT1 JUNB KANK3 KANSL2 KARS1 KAT7 KATNA1 KATNB1 KAZALD1 KCNC4 KCNH2 KCNH6 KCNIP2 KCNJ2 KCNJ4 KCNK2 KCNMA1 KCNMB4 KCNN3 KCTD2 KCTD9 KDELR1 KDM2A KDM5A KDM5C KDM7A KDR KDSR KEAP1 KHDRBS1 KHDRBS2 KHNYN KIAA0319 KIDINS220 KIF13B KIF18A KIF18B KIF1B KIF20A KIF23 KIF2A KIF2C KIF3C KIF5B KIFBP KLF10 KLF8 KLHL21 KLHL24 KLHL25 KLHL4 KLK1 KLKB1 KLRF1 KMT5A KPNA2 KPNA3 KPNB1 KPTN KRCC1 KRT10 KRT17 KRT32 KRT6B KRT75 KRT8 LAMA4 LAMC1 LAMTOR2 LAMTOR3 LAPTM5 LARP1 LARP4 LASP1 LATS1 LCN2 LCOR LDHB LDLRAD4 LETMD1 LGALS3 LGALS3BP LGALS4 LGALSL LGI1 LGMN LIF LIG1 LILRB1 LIMK2 LIMS1 LIMS2 LIN7C LLGL1 LMNB2 LMTK2 LNPEP LONP1 LONRF3 LOXL2 LPAR1 LPGAT1 LRFN3 LRIG2 LRP10 LRP12 LRP3 LRRC1 LRRC20 LRRC32 LRRC41 LRRC42 LRRC59 LRRTM4 LSAMP LSM2 LSM3 LSM4 LSM5 LSM7 LST1 LTBP1 LTBP3 LUC7L2 LUM LY6E LY6H LYPLA1 LYRM1 LZTR1 M6PR MAB21L4 MACO1 MACROH2A1 MAEA MAGED2 MAGI2 MAGT1 MAK16 MAN1A2 MAN1B1 MAN2A2 MAN2B1 MAN2B2 MAN2C1 MANF MAP2K2 MAP2K7 MAP3K13 MAP3K4 MAP4K3 MAPK1 MAPK8IP3 MAPK9 MAPKAPK2 MAPKBP1 MAPT MARK3 MAST1 MAST3 MAT2B MATN1 MAU2 MAZ MBTD1 MC4R MCAT MCM3 MCM6 MCM7 MCPH1 MCRS1 MCTP2 MCUR1 MDM2 MDM4 MECR MED12 MED14 MED21 MED28 MED6 MEIS2 MELK MEPCE MERTK METAP1 METTL1 METTL8 MEX3C MFAP1 MFAP4 MFSD1 MGAT4C MGST2 MIA2 MIF MILR1 MINDY3 MINK1 MIS18A MKI67 MKRN2 MLANA MLEC MLF1 MLH3 MLLT11 MLST8 MLXIPL MMP2 MMP28 MMP3 MMRN1 MMS19 MOAP1 MOCS1 MOGS MON1B MPDU1 MPG MPHOSPH9 MPP2 MPPED1 MPRIP MPST MPZL1 MRM3 MROH7 MRPL11 MRPL12 MRPL13 MRPL16 MRPL2 MRPL20 MRPL24 MRPL3 MRPL39 MRPL40 MRPL42 MRPL46 MRPL48 MRPL49 MRPL58 MRPS12 MRPS15 MRPS16 MRPS28 MRPS30 MRPS31 MRPS33 MRTO4 MS4A2 MSANTD2 MSH3 MSL2 MSL3 MSMO1 MSN MSX1 MT1F MT1X MT2A MTA1 MTCH2 MTERF3 MTG1 MTHFD2 MTHFD2L MTMR2 MTMR3 MUTYH MX1 MXRA8 MYBL1 MYBL2 MYBPC3 MYBPH MYCBP MYCL MYF5 MYH11 MYH7B MYO15B MYO1D MYOF MYOM1 MYOZ1 MYT1 MZB1 N4BP1 N4BP3 NAA10 NAA15 NAAA NAALAD2 NABP1 NADSYN1 NAGLU NAP1L1 NAPA NCAM1 NCAPD3 NCAPG NCAPG2 NCAPH NCAPH2 NCBP1 NCF2 NCF4 NCKAP1L NCLN NCOA3 NCOR2 NCR3 NDC80 NDFIP1 NDOR1 NDP NDUFA3 NDUFA9 NDUFAF4 NDUFB1 NDUFB3 NDUFS1 NDUFS8 NDUFV1 NDUFV2 NEB NECAP1 NEDD4 NEFM NEK11 NEK2 NENF NETO2 NEU1 NEU3 NEURL1 NEUROD2 NF1 NFE2 NFE2L2 NFE2L3 NFKB2 NFKBIB NFKBIE NFX1 NFYB NHP2 NIP7 NIPA2 NIPSNAP1 NIPSNAP2 NIT1 NLK NLRP1 NME3 NMNAT2 NNMT NNT NOAZFP NOCT NOL9 NOLC1 NOP10 NOP16 NOP2 NOP56 NOTCH1 NOTCH3 NOVA2 NPAT NPC1 NPHP4 NPL NPM1 NPR1 NPR2 NPTN NPTX1 NPY NQO1 NR0B2 NR2C2 NR2F1 NR2F2 NR2F6 NRDE2 NRG2 NRIP1 NRIP2 NRN1 NSD2 NT5C NT5DC2 NT5M NTAN1 NUCKS1 NUDT1 NUDT15 NUDT18 NUDT3 NUDT6 NUP107 NUP155 NUP188 NUP37 NUP54 NUP58 NUP85 NUP93 NUSAP1 NVL NXPH4 OARD1 OAS1 OCEL1 OCRL ODR4 OGFOD1 OGFR OGG1 OIP5 OLA1 OPA3 OPRL1 OR10H3 OR12D3 ORC3 ORC5 ORM1 ORMDL2 OS9 OSBP OSBPL10 OSGIN2 OVOL1 OXA1L OXCT1 OXLD1 OXSR1 P2RX1 P2RY1 P3H4 PA2G4 PABPC1 PABPC4 PACS1 PACSIN2 PAFAH1B3 PAFAH2 PAICS PAK3 PAK4 PALMD PALS1 PAM PAM16 PAN2 PAPOLA PAPPA PAPSS2 PARG PARL PARM1 PARP1 PARP16 PARP2 PARPBP PARVB PAWR PAX3 PAXBP1 PAXIP1 PBK PC PCBP1 PCBP2 PCCB PCDH17 PCDHA9 PCDHB12 PCDHB3 PCDHGC3 PCGF3 PCIF1 PCK1 PCLAF PCM1 PCMT1 PCNA PCNX4 PCSK5 PCYOX1L PCYT1A PCYT1B PDCD5 PDCL PDE10A PDE1C PDE2A PDE6B PDE8A PDIA2 PDIA4 PDPK1 PDS5A PDSS2 PDZD2 PDZD8 PELI2 PEMT PEPD PEX16 PEX3 PFAS PFDN2 PFKM PFN1 PGAM1 PGD PGF PGK1 PGM1 PGRMC2 PHACTR4 PHB1 PHF20L1 PHF24 PHGDH PHTF1 PI4K2A PIGF PIGG PIGK PIGP PIGT PIH1D1 PIK3C2B PIK3R4 PIK3R5 PIM2 PINK1 PIP4K2A PIP4K2B PIP4K2C PIP5K1C PIR PITPNB PITPNC1 PITX1 PITX2 PKD2 PKIG PKMYT1 PLA2G15 PLA2G3 PLA2G4A PLA2G6 PLAAT3 PLCB4 PLCH1 PLCH2 PLD2 PLEKHB1 PLEKHG3 PLEKHM1 PLEKHO1 PLIN3 PLK1 PLLP PLN PLPP2 PLSCR1 PLSCR3 PLXNA2 PLXNB2 PLXNC1 PMAIP1 PMF1 PMM2 PMPCA PMPCB PNISR PNKP PNMT PNOC PODXL POGZ POLA2 POLD1 POLE POLE2 POLR2A POLR2D POLR2G POLR2H POLR2I POLR2L POLR3B POP5 POP7 POU2F1 POU2F2 POU3F3 PPARA PPFIA3 PPIA PPIC PPID PPIF PPIH PPM1A PPM1G PPM1H PPP1CA PPP1CC PPP1R12B PPP1R16B PPP1R37 PPP1R3A PPP1R8 PPP2CA PPP2R2A PPP2R3A PPP2R3C PPP6R3 PPT2 PQBP1 PRAMEF10 PRC1 PRDM13 PRDX1 PRDX3 PRDX6 PRICKLE3 PRIM2 PRKAG1 PRKCB PRKG1 PRKN PRLR PRMT1 PRMT5 PROCR PROM1 PROS1 PRPF18 PRPF4 PRPH2 PRPS1 PRPS2 PRR13 PRR7 PRRC1 PRSS16 PRSS22 PRSS23 PRSS8 PRUNE2 PSD PSEN1 PSG2 PSKH1 PSMA4 PSMA5 PSMA7 PSMB10 PSMB3 PSMB5 PSMB6 PSMB9 PSMD10 PSMD11 PSMD13 PSMD14 PSMD3 PSMD4 PSMD8 PSMD9 PSME1 PSME2 PSME3IP1 PSMF1 PSMG1 PSMG2 PSTPIP1 PTAFR PTCD2 PTCH2 PTER PTGER2 PTGES PTGES2 PTGES3 PTGIS PTH1R PTK2 PTK2B PTK7 PTMA PTN PTOV1 PTPRB PTPRD PTPRF PTPRK PTPRN PTPRO PTPRZ1 PTTG1 PUF60 PURA PYCR1 PYGB R3HCC1L R3HDM2 RAB11B RAB14 RAB17 RAB1B RAB32 RAB33B RAB38 RAB3GAP1 RAB4A RAB4B RAB5C RABGAP1 RAC2 RAD23B RAD50 RAD51B RAD54B RADX RAE1 RANBP1 RANBP10 RAP1A RAP2C RAPGEF4 RARA RASIP1 RASL12 RB1 RBBP4 RBBP6 RBBP7 RBFA RBFOX2 RBL1 RBM15B RBM25 RBM26 RBM34 RBM41 RBM42 RBM5 RBMS3 RBMX RBMX2 RBX1 RCBTB2 RCC1L RCN1 RDH11 RDH14 RECQL4 REEP4 RELB REPS2 RETREG1 RETREG2 RETREG3 RFC3 RFC4 RFC5 RFK RFWD3 RGCC RGP1 RGS1 RGS12 RHBDF1 RHBDL1 RHBG RHEB RHOA RHOT1 RIC3 RIF1 RIMBP2 RING1 RIPOR2 RITA1 RLN2 RMC1 RMDN1 RMDN3 RND3 RNF139 RNF14 RNF170 RNF19A RNF2 RNF208 RNF31 RNF5 RNF6 RNPEPL1 RNPS1 ROR2 RORC RPA1 RPAP1 RPF1 RPIA RPL13 RPL13A RPL14 RPL15 RPL17 RPL19 RPL24 RPL26L1 RPL27A RPL29 RPL31 RPL32 RPL34 RPL35 RPL35A RPL36 RPL36AL RPL37 RPL37A RPL4 RPL41 RPLP0 RPN1 RPS12 RPS13 RPS14 RPS15A RPS16 RPS19 RPS2 RPS24 RPS27 RPS27L RPS4X RPS6KA6 RPS7 RPS8 RPSA RRAGA RRM2 RRP1 RRP12 RRP15 RRP1B RRP7A RRP8 RRP9 RTL8A RTRAF RUBCN RUNX1T1 RUSC1 RUSC2 RUVBL1 RUVBL2 RWDD2B RYR3 S100A11 S100A12 S100A6 SAC3D1 SACM1L SACS SAMD4B SAP30 SAR1A SBSPON SCAMP1 SCAMP2 SCAMP5 SCAP SCARF1 SCD SCG5 SCGB1D2 SCML1 SCML2 SCN2B SCN3B SCNN1D SCRG1 SCRN3 SDC1 SDC3 SDHB SDHC SDR39U1 SEC11A SEC13 SEC22A SEC23B SEC24B SEC24C SEC61A1 SECISBP2L SEH1L SEL1L SEMA3A SEMA3C SEMA4A SEMA6B SENP7 SEPHS1 SERBP1 SERPINB13 SERPINB7 SERPINB8 SETD3 SF1 SFPQ SFRP4 SFXN1 SGCE SGSM2 SH2D3A SH3BP4 SHCBP1 SHFL SHLD2 SHOC2 SIDT1 SIGLEC9 SIGMAR1 SIRT4 SIVA1 SIX1 SLAMF8 SLC12A6 SLC15A3 SLC16A7 SLC20A1 SLC20A2 SLC24A3 SLC25A1 SLC25A11 SLC25A12 SLC25A14 SLC25A3 SLC25A32 SLC25A46 SLC27A5 SLC27A6 SLC28A3 SLC2A9 SLC30A1 SLC30A9 SLC35A2 SLC35A5 SLC35B1 SLC35E2B SLC35E3 SLC38A10 SLC38A6 SLC52A2 SLC6A13 SLC7A1 SLC7A10 SLC7A11 SLC8A1 SLC9A2 SLCO2B1 SLFN12 SLIT1 SLIT2 SLK SLPI SLTM SMAD6 SMAGP SMARCA4 SMARCB1 SMARCD2 SMARCE1 SMC2 SMC4 SMCHD1 SMG1 SMG8 SMG9 SMPD3 SNCAIP SNF8 SNRNP25 SNRNP70 SNRPA1 SNRPB SNRPD1 SNRPD3 SNRPE SNRPF SNRPG SNRPN SNU13 SNUPN SNW1 SNX24 SNX27 SNX6 SNX7 SOCS1 SOCS3 SOD1 SORBS3 SORCS3 SORD SOS1 SOSTDC1 SOWAHC SOX12 SOX17 SOX18 SOX3 SPAG4 SPATA20 SPATA6 SPATS2L SPDL1 SPG11 SPG21 SPHK2 SPI1 SPINT1 SPON2 SPRING1 SPRR1A SPRR1B SPRY1 SPRYD7 SPTAN1 SPTBN2 SPTLC1 SPX SRCAP SRGAP3 SRI SRP54 SRP72 SRP9 SRPRB SRPX SRR SRRM2 SRRT SRSF11 SRSF3 SRSF5 SS18L2 SSBP1 SSNA1 SSPN SSRP1 ST18 ST3GAL1 ST3GAL2 ST3GAL5 ST8SIA3 ST8SIA4 STAMBP STARD5 STAU1 STEAP3 STIP1 STK10 STK11 STK24 STK25 STMN1 STMN2 STN1 STON1 STRAP STRN4 STUB1 STX10 STX11 STX4 STXBP1 STXBP5L STYK1 SUCLG1 SULT1A2 SUMO3 SUPT16H SUPV3L1 SURF1 SUZ12 SYNCRIP SYNJ2 SYNJ2BP SYNRG SYT13 SYT5 SZT2 TAB2 TAC3 TADA3 TAF10 TAF13 TAF1A TAF5L TANK TAPBP TARS1 TATDN2 TBC1D4 TBCA TBK1 TBKBP1 TBL2 TBP TBX3 TBX6 TCAF1 TCEA2 TCERG1 TCF12 TCIM TCOF1 TDG TDP1 TDP2 TDRD7 TDRKH TECR TEF TEFM TERF1 TERF2IP TES TESK2 TEX10 TEX261 TEX30 TFAP2A TFEB TFPI TGFBI TGFBRAP1 TGIF1 TGM2 THAP11 THEMIS2 THNSL1 THOC2 THOC5 THOC7 THRA TIAL1 TIMCC TIMM13 TIMM17A TIMM23 TIMM9 TIMP1 TIMP4 TIPARP TIPIN TJAP1 TK1 TKFC TLE1 TLR6 TM4SF5 TM9SF2 TMBIM6 TMC6 TMCC1 TMCO1 TMCO6 TMED10 TMED3 TMEFF1 TMEM11 TMEM115 TMEM120B TMEM134 TMEM147 TMEM14A TMEM168 TMEM176A TMEM184C TMEM222 TMEM223 TMEM230 TMEM242 TMEM243 TMEM255A TMEM258 TMEM259 TMEM260 TMEM50A TMEM51 TMEM8B TMEM94 TMEM97 TMPO TMPRSS2 TMX1 TNFRSF10B TNFRSF11A TNFRSF1A TNFRSF21 TNFSF14 TNIP1 TNKS TNPO3 TOLLIP TOM1L1 TOMM34 TOMM70 TOP2A TOR1A TOX3 TOX4 TP53BP2 TP73 TPBG TPM1 TPST2 TPX2 TRA2B TRAF4 TRAK2 TRANK1 TRAPPC10 TRAPPC3 TREX2 TRIAP1 TRIB1 TRIB3 TRIM13 TRIM15 TRIM28 TRIM3 TRIM32 TRIM45 TRIM62 TRIP13 TRIP6 TRMT112 TRNAU1AP TRPM3 TRRAP TSC1 TSC22D1 TSEN34 TSLIG2 TSN TSNAX TSPAN13 TSPAN2 TSPAN3 TSPAN31 TSPAN5 TSPO TSR1 TSSC4 TTF1 TTF2 TTI1 TTLL5 TTLL7 TTN TTPAL TUBB TUBB3 TUBB6 TUFM TULP3 TUT4 TXNDC15 TXNL4A TXNRD1 TYMS TYRO3 TYROBP TYW1 U2AF1 U2AF2 U2SURP UBA2 UBA5 UBA52 UBAP1 UBAP2L UBE2A UBE2C UBE2E1 UBE2G1 UBE2M UBE2N UBE2S UBE2W UBE2Z UBE3A UBL3 UBP1 UCHL5 UFM1 UGDH UGP2 UGT8 ULK1 UNC50 UNC93B1 UNKL UPF3B UQCC1 UQCR10 UQCRFS1 UQCRH UQCRQ URB1 USP11 USP16 USP20 USP22 USP27X USP32 USP8 USP9X UTP11 UTP18 UVRAG VAMP1 VAMP3 VAMP4 VAMP5 VAPB VAT1 VBP1 VCL VCP VDAC1 VDAC2 VEGFC VHL VIL1 VIPAS39 VPS16 VPS37C VPS4A VRK1 VWA5A WAC WASF2 WASHC4 WDHD1 WDR1 WDR3 WDR43 WDR62 WDR70 WDR74 WDR76 WDTC1 WFS1 WHRN WIPF2 WNT4 WNT7A WWTR1 XAF1 XDH XPA XPNPEP1 XPNPEP2 XPNPEP3 XPO1 XPO7 XPOT XRCC1 XRCC5 YAP1 YARS2 YBX1 YBX3 YIPF2 YIPF3 YIPF4 YLPM1 YME1L1 YWHAB YWHAE ZBED8 ZBTB11 ZBTB22 ZBTB38 ZBTB39 ZBTB7B ZC2HC1C ZC3H11A ZC3H13 ZC3H3 ZC3H4 ZC3H7A ZCCHC24 ZCCHC8 ZDHHC18 ZDHHC24 ZDHHC6 ZFAND3 ZFAND6 ZFP30 ZFP36L1 ZFPL1 ZFYVE26 ZKSCAN5 ZKSCAN8 ZMAT4 ZMIZ2 ZMPSTE24 ZMYND10 ZMYND11 ZMYND8 ZNF10 ZNF117 ZNF124 ZNF135 ZNF143 ZNF165 ZNF174 ZNF180 ZNF202 ZNF224 ZNF225 ZNF235 ZNF254 ZNF264 ZNF268 ZNF276 ZNF280D ZNF282 ZNF343 ZNF354A ZNF391 ZNF423 ZNF444 ZNF446 ZNF484 ZNF550 ZNF586 ZNF592 ZNF593 ZNF609 ZNF654 ZNF672 ZNF711 ZNF75D ZNF771 ZNF804A ZNF862 ZNHIT3 ZPR1 ZSCAN32 ZSWIM1 ZWILCH ZWINT ZYX
